Paper: PMC10050078
Source: Rummagene, which extracts columns of genes from supplementary tables. Genes are given as human symbols even where the study used another organism, and not in the table's order.

Column: 41416_2022_2132_MOESM5_ESM.xlsx-PCR_ARRAY-Target_Name
Caption: microenvironment. Firstly, RNA was extracted from the tumour tissues of two groups of mice, anti-PD-**1**  Supplementary Table 1
Genes (90): ACKR2 CXCR6 ACKR3 CCL5 CXCR5 CCL24 IL6R CCL28 IL5RA CCR1 CXCL1 CCR8 CCL11 CCL3 IL10RA IL13RA2 IL4 CCR5 ACTB CCL20 CCL2 IL10RB CXCL14 CCL27 CXCR3 CCRL2 CCL17 CCR10 CXCR4 CXCL9 CCL26 CCR4 IL12RB1 IL1B ACKR4 CCL16 CCL7 CCR9 CMTM2 CXCL12 CCL1 IL15RA FPR1 C5 IL12RB2 CXCL13 CD40 ACKR1 IL9R C5AR1 GPR17 CXCR2 CXCL10 IL7R CXCL6 CXCL11 IL2RB CCL15 CCL21 CXCL8 CCR2 CMTM3 CCL4 CCL25 CXCR1 CCL23 CCL13 IL13RA1 CX3CL1 CCL22 CCR6 CCR7 CCL18 IL4R CX3CR1 CXCL16 CMTM4 CKLF CCR3 CCL14 CXCL3 IL16 CXCL2 CMKLR1 CCL8 IL6ST CMTM1 CXCL5 CCL19 IL11RA
